Source: Rummagene, which extracts columns of genes from supplementary tables. Genes are given as human symbols even where the study used another organism, and not in the table's order.

Genes (10): CD34, PECAM1, ITGA1, PTPRC, ITGB1, THY1, ITGA6, ITGA5, NT5E, CD14
Column: srep44398.nxml--Unnamed_0
Caption: characterized for a complete set of antigens which included mesenchymal markers and various integrins (**Table 1**)  Analysis of surface marker expression in freshly isolated SVF cells, P0-ASC, Unpass-ASC and Pass-ASC (N.D. = not detectable)CD34CD29CD49aCD49bCD49cCD49dCD49eCD49fCD51/61CD105CD73CD90CD45CD14CD31

Paper: PMC5349595
